Paper: PMC12119250
Source: Rummagene, which extracts columns of genes from supplementary tables. Genes are given as human symbols even where the study used another organism, and not in the table's order.

Column: fendo-16-1460218.nxml-Table_2-Gene_name
Genes (7): ACAN, C5, CILK1, H1-10, KRT3, SERPIND1, VNN1

Column: fendo-16-1460218.nxml-Table_4-Gene_name
Genes (6): ACAN, CILK1, GRN, H1-10, SERPIND1, SPON1

Column: fendo-16-1460218.nxml-Table_5-Protein_name
Genes (6): CILK1, DPP4, H1-10, PCSK6, SERPIND1, VNN1
